Gene lists read by software from the paper's tables and supplementary files (Rummagene). Names were converted to human gene symbols, whatever the organism studied; row order is not kept.

Genes (127): ABCB11 ACHE ADAMTS5 ADORA1 ADORA2A ADORA2B ADORA3 ADRA2A AHR AKR1B1 AKR1C3 AKT1 ALDH1A1 BAZ2B BCHE BRD4 CA2 CA4 CASP3 CASP7 CASP9 CDC25B CDH1 CES1 CES2 CHRM1 CHRM2 CHRM3 CNR1 CNR2 CSF1R CTNNB1 CTSB CTSC CTSK CTSL CTSS CTSV CYP17A1 CYP19A1 CYP1A1 CYP1A2 CYP3A4 DGAT1 DUSP1 DUSP3 EGFR EPHX2 F13A1 FAAH FAP GMNN GRM1 GRM5 GSK3A GSK3B HMOX1 HRH3 HRH4 HSD11B1 HTR2A HTR2C ICAM1 IDO1 KCNH2 KDM4A KDM4C KDM4E KDR KIF11 LIPE LRRK2 MALT1 MAP1LC3B MAPK10 MAPK8 MAPT MMP13 MTNR1A MTNR1B NAAA NFKBIA NPY5R NR1I2 PARP1 PDE4B PDE5A PDE7A PIK3CA PLK1 POLB POLH POLI PREP PTGDR PTGDR2 PTGER2 PTGER4 PTGS1 PTGS2 PTK2 PTPN1 PTPN11 PTPN6 PTPRC RAPGEF3 RELA S1PR1 SCN9A SELE SIRT2 SLC6A3 SMAD3 SQSTM1 STAT3 TDP2 TGM2 TLR9 TNF TNKS2 TOP1 TOP2A TOP2B TRPV1 TYK2 USP1 VDR
Column: Table2.xlsx-Sheet1-Gene

Paper: PMC11632102
